Paper: PMC5840831
Gene lists read by software from the paper's tables and supplementary files (Rummagene). Names were converted to human gene symbols, whatever the organism studied; row order is not kept.

Column: 12916_2018_Article_1016.nxml--Gene
Genes (8): LRRK2, MAPT, COMT, RAB39B, GBA1, APOE, C9orf72, SNCA
